Paper: PMC7150498
Source: Rummagene, which extracts columns of genes from supplementary tables. Genes are given as human symbols even where the study used another organism, and not in the table's order.

Column: thnov10p4374.nxml--Targeted_gene
Caption: Table **1**  Animal diseases models generated by CRISPR listed in this reviewDMDPAX6COL1A1ABCD1 & ABCD2APPS & PSEN1M1LDLRLEP & LEPRTHRAMAPTRYR1CFTRPAX4HTTPINK1
Genes (11): CFTR, COL1A1, DMD, HTT, LDLR, MAPT, PAX4, PAX6, PINK1, RYR1, THRA
